Paper: PMC9121553 (part 6 of 6)
Gene lists read by software from the paper's tables and supplementary files (Rummagene). Names were converted to human gene symbols, whatever the organism studied; row order is not kept.

Column: 12993_2022_191_MOESM1_ESM.xlsx-Sheet5-Unnamed_3
Caption: Genes whose expression pattern correlated with DCX, COMT, and FMR**1**  Additional file 1: Workbook S1. DCX, COMT, and FMR1 hippocampal gene correlates
Genes (580): ABCD2, ABCE1, ABI2, ACBD3, ACSM3, ACTR2, ADK, AFF4, AGGF1, AGL, AHCTF1, ALG11, AMMECR1, ANGEL2, ANKRD13C, ANP32E, AP4E1, AP5M1, API5, APPBP2, APPL1, ARFIP1, ARHGAP12, ARHGAP5, ARID4A, ARID4B, ARK2N, ARL14EP, ARL5A, ARL5B, ARMC1, ARMH4, ARPP19, ARSK, ASAP1, ASAP2, ATE1, ATF1, ATL2, ATM, ATP11B, ATP13A3, ATRX, AZI2, BACH1, BAG4, BCAT1, BCLAF1, BLM, BLTP3A, BLTP3B, BMPR2, BMS1, BNIP3L, BPNT2, BRD7, BROX, BRWD1, BRWD3, BZW1, C11orf58, C1orf21, C2CD5, C2orf69, C3orf38, C5orf24, CAAP1, CAB39, CACUL1, CALU, CANX, CAP1, CARF, CARNMT1, CASP8AP2, CBLL1, CBR4, CCDC117, CCDC43, CCDC88A, CDC27, CDC40, CDC42SE2, CDC5L, CDC73, CDKL3, CEBPZ, CENPC, CEP20, CEP350, CEP57L1, CEP76, CEP97, CHCHD7, CHD9, CHMP1B, CHMP3, CHUK, CKAP2, CLDN12, CLINT1, CLSPN, CLVS2, CNOT4, CNOT7, COA1, COG6, COMMD10, COPB2, CPSF2, CRBN, CREB1, CRNKL1, CUL3, CUL4B, CUL5, CWC22, CYB5R4, DARS2, DBT, DCK, DCPH1, DDHD1, DDX1, DDX10, DDX18, DENND4A, DENND5B, DHX36, DIAPH3, DLAT, DLD, DMXL1, DNAJA2, DNAJC10, DNAJC24, DNTTIP2, DPY19L3, DPY19L4, DR1, DTWD1, DUS4L, E2F3, EAF1, ECD, EEA1, EHBP1, EID1, EIF1AX, EIF2AK4, EIF2S1, EIF3A, EML5, ENAH, ENTPD1, ERCC6L2, ERGIC2, ESCO1, ESF1, ETNK1, ETV3, EXOC5, FAM217B, FAM91A1, FBXL3, FBXO11, FCHO2, FGFR1OP2, FIP1L1, FMR1, FNDC3A, FNIP1, FPGT, FRS2, FSTL5, GABPA, GATC, GCFC2, GFM1, GLCCI1, GLIPR1, GLO1, GMCL1, GMCL2, GOLGA5, GOLPH3, GOPC, GORAB, GOSR1, GPATCH11, GPATCH2, GPBP1, GTF2A1, GTF2I, GTPBP10, GUF1, GULP1, GXYLT1, H2AZ2, HACE1, HBS1L, HCCS, HDAC9, HEATR1, HELZ, HERC4, HNRNPA3, HNRNPH2, HNRNPLL, HOOK3, HS6ST2, HSPA13, HSPA9, HTATSF1, IARS2, IBTK, IDE, IFT80, IKZF5, IMMT, IMPACT, INSIG2, INTS2, INTS6, IPMK, IPO11, IPO7, IPO8, ITCH, ITGB8, JAK2, KANSL1L, KATNAL1, KCTD3, KDM7A, KIAA1143, KIAA1586, KIF21A, KIF5B, KIFBP, KIN, KITLG, KLF3, KLHL15, KMO, KPNA4, KRIT1, KRR1, KYAT3, L2HGDH, LARP1B, LARP4, LEMD3, LIN54, LNPK, LRBA, LRP6, LRRC40, LRRC58, LRRCC1, LTN1, LYSMD3, MACIR, MAGI3, MANEA, MAP4K3, MAT2B, MBIP, MED13, MED4, MIA3, MIB1, MIER1, MIMS1, MINDY2, MIS18BP1, MKLN1, MMUT, MOB1A, MOB1B, MORC3, MRE11, MRPL19, MRPL35, MSANTD4, MSH3, MTDH, MTIF2, MTMR6, MTREX, MTX3, MYEF2, MYO1B, NAA50, NAF1, NARS1, NBN, NBR1, NCK1, NF1, NIPBL, NKRF, NOC3L, NPAT, NUCKS1, NUDT12, NUDT15, NUDT21, NUFIP1, NUFIP2, NUP58, OPA1, OSBP, OSBPL8, OTUD4, OTUD6B, PAIP2, PALS1, PAPOLA, PAQR3, PARP1, PARP11, PCM1, PCMTD1, PCNP, PCNX1, PDE12, PDGFD, PDS5B, PDZD8, PFN2, PGGT1B, PGRMC2, PHF10, PHF3, PHKB, PIK3C2A, PIK3C3, PIK3CA, PIK3R4, PIKFYVE, PITPNB, PKN2, PLAA, PM20D2, PNRC2, POLI, POLK, PPHLN1, PPIG, PPIL4, PPM1A, PPM1B, PPM1L, PPP1CB, PPP1CC, PPP1R12A, PPP2CA, PPP2R2A, PPP4R2, PPP4R3B, PPP6C, PPP6R3, PRKAA1, PRKAA2, PRKCI, PRMT3, PRP4K, PRPF18, PRPF38A, PSIP1, PTPN4, PUM2, QSER1, RAB3GAP2, RAB8B, RABL3, RAD21, RALGAPB, RANBP2, RANBP9, RAP2A, RAP2C, RAVER2, RB1, RB1CC1, RBBP5, RBBP8, RBM18, RBM26, RBM27, RCBTB1, RCN2, RDX, RFC1, RHOT1, RIF1, RLIM, RMND5A, RO60, ROCK1, ROCK2, RPAP3, RPE, RPRD1A, RPS6KA3, RPS6KA5, RPS6KB1, RRP15, RSF1, SACM1L, SACS, SATB1, SBNO1, SCAF11, SCRN1, SCRN3, SEC22B, SEC23IP, SEC63, SEL1L, SENP2, SENP6, SENP7, SESN3, SETX, SGCB, SHPRH, SIKE1, SIPA1L2, SKIL, SLC10A7, SLC24A5, SLC25A24, SLC25A40, SLC30A9, SLC33A1, SLC39A10, SLMAP, SLU7, SMARCA5, SMC2, SMCHD1, SMIM15, SMNDC1, SNAPC3, SNRNP27, SNX13, SNX16, SOCS4, SP3, SPDYA, SPOPL, SPTLC1, SPTY2D1, SRFBP1, SRSF10, STAG2, STAM, STAM2, STK38L, STRN3, SUCO, SUGT1, SUZ12, SYNCRIP, TAF1B, TAF9B, TAOK1, TASOR, TAX1BP1, TBC1D15, TBC1D23, TBCEL, TBL1XR1, TCAIM, TDP2, TERF1, TET2, TFCP2, THAP5, THUMPD1, TIAL1, TIMM21, TM9SF3, TMED5, TMEM106B, TMEM135, TMEM170B, TMEM242, TMEM263, TMEM33, TMEM65, TMF1, TMTC3, TMX3, TOGARAM1, TOP1, TOX, TPP2, TRAPPC13, TRAPPC8, TRIM23, TRIM33, TRIP11, TRIP12, TRNT1, TSLIG3B, TSN, TSNAX, TTC21B, TTC33, TUBGCP3, TUT7, TWSG1, TXNDC16, TYW5, UBA2, UBE2W, UBE3A, UBR1, UBR3, UBR7, UBXN4, UCHL5, UEVLD, UFL1, URI1, USO1, USP16, USP33, USP38, USP47, USP8, USP9X, UTP11, UTP14C, UTP23, VCPIP1, VPS26A, VPS37A, VWA8, WAC, WAPL, WASHC4, WASHC5, WBP11, WBP4, WDFY1, WDR26, WRN, XPO4, XPOT, XRN1, YAF2, YES1, YME1L1, YTHDF3, ZBTB11, ZBTB44, ZC3H12C, ZC3H14, ZDBF2, ZDHHC15, ZDHHC21, ZEB1, ZFP91, ZFR, ZIM2, ZNF106, ZNF227, ZNF507, ZNF615, ZNF644, ZNF654, ZNF680, ZNF721, ZNF770, ZNF800, ZRANB2

Column: 12993_2022_191_MOESM1_ESM.xlsx-Sheet6-Unnamed_1
Caption: Genes whose expression pattern correlated with DCX, COMT, and FMR**1**  Additional file 1: Workbook S1. DCX, COMT, and FMR1 hippocampal gene correlates
Genes (173): A1BG, ACAP1, ACAP3, ACCS, ADAM33, ADAMTS14, AK1, ARFRP1, ARHGAP8, ARSA, ASIC3, ATAD3B, ATG9B, ATOX1, B3GALT4, BEST4, BNIPL, BOK, BRICD5, BTBD18, C19orf25, C1QTNF9, C20orf204, CALML6, CATSPERG, CBY3, CCDC154, CCDC24, CCR10, CDC42EP2, CDK2AP2, CERS1, CERS4, CES4A, CFAP100, CFAP157, CFAP73, CLCF1, CRIP3, CROCC2, D2HGDH, DCST2, DNAAF1, DNASE1L2, DRC12, DVL1, EHBP1L1, ELMO3, ENTPD8, EXD3, FAM167B, FAM3A, FBF1, FBXL8, FCSK, FITM1, FSTL3, FTCD, FUT2, GAMT, GAS6, GBGT1, GDF1, GLI4, GOLGA8N, GPR137, GPR35, HAGHL, HIP1R, HLA-DQB2, HSF4, HSPB2, IGFBP6, INAFM1, INSL5, ITGB1BP2, IZUMO4, JAG2, JMJD7, JMJD7-PLA2G4B, KANK3, KIF19, KLHL40, KRTAP5-7, LIME1, LYG2, MAFK, MAGEC3, MAMDC4, MAPK11, MAPK15, MIB2, MICALL2, MMP24OS, MOB2, MOK, MX2, MZF1, NANOS3, NAPSA, NDUFS7, NEIL1, NIBAN3, NME3, NOXA1, NPFF, NPIPA2, NRG2, ODAD1, P2RY11, PACS2, PALM, PARP10, PAXX, PCSK4, PDIA2, PHLDA3, PIGQ, PLA2G4B, PODNL1, POLR2I, PPP1R16A, PRR5-ARHGAP8, PRSS55, PRX, PTDSS2, PTRH1, REEP6, RELB, RFNG, RING1, S100A2, SCAMP4, SCNN1D, SH2D6, SIGIRR, SLC12A9, SLC16A8, SLC22A5, SLC25A41, SLC27A1, SLC49A3, SMPD2, SPAG8, SPDYE5, SPHK2, SPSB2, STAB2, STKLD1, TBC1D10C, TBKBP1, TEKT4, TMEM150A, TMEM191C, TMEM238, TMEM259, TPRN, TRIM47, TRMT61A, TSGA10IP, TYMP, UPP1, UTF1, VMAC, VMO1, VSIG8, VTN, WASHC1, WDR13, WDR86, WTIP, ZFTRAF1, ZGPAT

Column: 12993_2022_191_MOESM1_ESM.xlsx-Sheet6-Unnamed_3
Caption: Genes whose expression pattern correlated with DCX, COMT, and FMR**1**  Additional file 1: Workbook S1. DCX, COMT, and FMR1 hippocampal gene correlates
Genes (173): A1BG, ACAP1, ACAP3, ACCS, ADAM33, ADAMTS14, AK1, ARFRP1, ARHGAP8, ARSA, ASIC3, ATAD3B, ATG9B, ATOX1, B3GALT4, BEST4, BNIPL, BOK, BRICD5, BTBD18, C19orf25, C1QTNF9, C20orf204, CALML6, CATSPERG, CBY3, CCDC154, CCDC24, CCR10, CDC42EP2, CDK2AP2, CERS1, CERS4, CES4A, CFAP100, CFAP157, CFAP73, CLCF1, CRIP3, D2HGDH, DCST2, DNAAF1, DNASE1L2, DRC12, DVL1, EHBP1L1, ELMO3, ENTPD8, EXD3, FAM167B, FAM3A, FBF1, FBXL8, FCSK, FITM1, FSTL3, FTCD, FUT2, GAMT, GAS6, GBGT1, GDF1, GLI4, GPR137, GPR35, HAGHL, HIP1R, HLA-DQB2, HSF4, HSPB2, IGFBP6, INAFM1, INSL5, ITGB1BP2, IZUMO4, JAG2, JMJD7, JMJD7-PLA2G4B, KANK3, KIF19, KLHL40, KLK14, KRTAP5-7, LENG9, LIME1, LYG2, MAFK, MAGEC3, MAMDC4, MAPK11, MAPK15, MIB2, MICALL2, MOB2, MOK, MX2, MZF1, NANOS3, NAPSA, NDUFS7, NEIL1, NIBAN3, NME3, NOXA1, NPFF, NRG2, ODAD1, P2RY11, PACS2, PALM, PARP10, PAXX, PCSK4, PDIA2, PHLDA3, PIGQ, PLA2G4B, PODNL1, POLR2I, PPP1R16A, PRR5, PRR5-ARHGAP8, PRSS55, PRX, PTDSS2, PTRH1, REEP6, RELB, RFNG, RING1, S100A2, SCAMP4, SCNN1D, SEBOX, SH2D6, SIGIRR, SLC12A9, SLC16A8, SLC22A5, SLC25A41, SLC27A1, SLC49A3, SMPD2, SPAG8, SPHK2, SPSB2, STAB2, STKLD1, TBC1D10C, TBKBP1, TEKT4, TMEM150A, TMEM191C, TMEM238, TMEM259, TPRN, TRIM47, TRMT61A, TSGA10IP, TYMP, UPP1, UTF1, VMAC, VMO1, VSIG8, VTN, WASHC1, WDR13, WDR86, WTIP, ZFAND2B, ZFTRAF1, ZGPAT

Column: 12993_2022_191_MOESM3_ESM.xlsx-Sheet1-Workbook_3_DCX_COMT_and_FMR1_PPI_Network; 12993_2022_191_MOESM3_ESM.xlsx-Sheet1-Unnamed_1
Caption: indicates that the individual PPI networks for these genes connect (Fig. 1, Additional file **3**)  Additional file 3: Workbook S3. DCX, COMT, and FMRP protein–protein interaction network
Genes (137): ABI1, ABI2, ANAPC1, ANAPC10, ANAPC11, ANAPC2, ANAPC4, ANAPC5, ANAPC7, AZI2, BRK1, CALCOCO2, CAMSAP1, CCNB1, CDC16, CDC23, CDC26, CDC27, CDC5L, COMT, CPAP, CYFIP1, CYFIP2, DCLK1, DCX, EIF1AX, EIF5A, FGF1, FGF2, FMR1, FXR1, FXR2, FZR1, GABPB1, IKBKE, IPO13, KBTBD2, KIF1A, KPNB1, LRTOMT, MAPRE3, MAPT, NCK1, NCK2, NCKAP1, NCKAP1L, NDC80, NEK2, NFASC, NMNAT3, NRCAM, NUCLEOLIN, NUF2, NUFIP1, NUTF2, PEDS1-UBE2V1, PLK1, PPA1, PPA2, PPP1R9B, PRC1, PTTG1, RAN, RANBP10, RANBP2, RANBP9, RANGAP1, RCC1, RIN1, RPL11, RPL12, RPL13A, RPL15, RPL17, RPL18A, RPL19, RPL21, RPL23, RPL27, RPL32, RPL36A, RPL37A, RPL39, RPL8, RPS15, RPS15A, RPS16, RPS17, RPS18, RPS21, RPS23, RPS25, RPS26, RPS27, RPS28, RPS3A, RPS5, RPS7, RPS8, RPS9, S100B, SERBP1, STMN4, STUB1, TBK1, TBKBP1, TDRD3, TNPO3, TP53, TRIM33, TUBA1A, TUBA1B, TUBA1C, TUBA3C, TUBA3D, TUBA3E, TUBA4A, TUBA8, TUBAL3, TUBB, TUBB1, TUBB2A, TUBB2B, TUBB3, TUBB4A, TUBB4B, TUBB6, TUBB8, TUBB8B, UBA52, UBE2N, UBE2S, USP9X, WASF1, WASF2, XPO1, XPO5
